Paper: PMC4817970
Source: Rummagene, which extracts columns of genes from supplementary tables. Genes are given as human symbols even where the study used another organism, and not in the table's order.

Column: pone.0152483.s004.docx-0-Cytokine
Caption: the value with the highest Youden Index as the cut-off value (Table 3 and **S2 Table**)  AUCs for discriminating active tuberculosis from LTBI (Nil).(DOCX)  Click here for additional data file
Genes (14): CCL2, CCL5, CXCL10, IL10, IL13, IL15, IL17A, IL2, IL4, IL5, IL6, IL7, IL9, VEGFA
